Paper: PMC8324246
Gene lists read by software from the paper's tables and supplementary files (Rummagene). Names were converted to human gene symbols, whatever the organism studied; row order is not kept.

Column: fpls-12-659893.nxml--Codes
Caption: salient characteristics, and breeding station from where it has been developed are presented in **Table 1**  Details of genotypes used for transcript expression studies for heat tolerance in pearl milletG1G2G3G4G5G6G7G8
Genes (6): C6orf47 PRB3 BAG6 MSH5 CLIC1 GPANK1
